Paper: PMC6983753
Gene lists read by software from the paper's tables and supplementary files (Rummagene). Names were converted to human gene symbols, whatever the organism studied; row order is not kept.

Column: Supp_Table4.xlsx-Supplemental_Table_4-Unnamed_9
Caption: were not identified in the primary tumors even with a second anatomically distinct biopsy (**Supplementary Table S4**)  Supplemental data
Genes (16): TYR, TP53, ACACB, BCL11B, SIN3A, TMEM67, NRAS, GATA2, ARSI, CHD4, EOMES, TCF12, HRAS, CHD7, FOXE1, RBBP7

Column: Supp_Table3.xlsx-Supplemental_Table_3-Unnamed_11
Caption: of primary PTC, whereasTP53R248W was found restricted in a single case of metastatic PTC (**Supplementary Table S3**)  Supplemental data
Genes (524): RTN2, METRNL, TPR, LRP1, PPP1R9A, PRKACG, SPATA32, NID2, BBS2, NAGLU, ZFP42, VAV3, DNAAF2, ZBED6, CSGALNACT1, PROK1, ACAN, POLR2A, TEX35, RUSC1, GATA2, FBXO10, PWP1, RPL19, RELN, SHMT2, FRYL, F5, WDR45B, ISM1, SPAG16, KRTAP6-1, SLBP, GLYATL3, VSTM4, PLEKHH1, PCARE, SORT1, EIF3A, CPXCR1, NRAS, UNC13B, TTN, HLA-DQB2, TMEM67, ANKRD50, RUNDC3A, PFKP, MAP3K9, HOXB7, BCL11B, VWA2, OR6Q1, ARHGAP24, ANKFN1, MAP1B, CNNM3, PIK3CG, OR9Q2, SLC22A11, SMG7, MPHOSPH9, TRIM37, CSPG4, SLC4A10, LEPROTL1, PML, COL12A1, C1QTNF12, SIN3A, CRHR2, ABCA2, DTNBP1, TMEM132C, PDE7A, TSPAN32, ZBTB22, MDGA1, SBF1, WDR97, ARHGEF16, NADSYN1, CHD4, CHD2, GNB1L, OPN4, ASS1, NTSR1, IFIT5, CPE, MRPL41, FBN3, FHAD1, PADI2, CHSY1, PER3, KRT13, KMO, PTGS1, ARGFX, PAWR, KRTAP5-9, ZNF516, KLHL26, SNCAIP, RYR1, SWT1, CWF19L1, ARAP2, LUC7L3, OR5P3, OR5W2, NPAS1, SYT10, PLXNA3, MROH7, MRPL16, HERC6, THUMPD1, DNHD1, FLT1, MEGF9, ADGRV1, SOCS2, USP4, STXBP2, ZKSCAN1, APC2, DST, SYTL4, MAP2K3, WDR27, LIPF, NUFIP2, NIPSNAP3A, ACACB, MAP1LC3C, EVC2, CNTRL, WNK1, PURA, NRSN2, TXNDC2, KCNG4, SLC35G1, ADGRD1, ARHGEF1, DYNC1H1, GAS2L3, GAB2, FHL1, ZFHX4, TRAF4, EXTL3, NOL8, TANGO6, ETFDH, BRAF, CSMD2, GAL3ST2, KMT5A, RIMS1, TCF12, GALNT5, C7, CEP15, CRYGB, OR8J3, SLC2A7, FAM149B1, ZNF587B, GIMAP4, LRRN1, ACIN1, SLC5A8, CNTN1, ZFPM2, CMSS1, EIF2AK3, ZNF398, ALKBH6, TBC1D22A, POT1, PNMA3, INSM2, MTREX, NRG3, MPDZ, COG1, INCENP, ZNF470, TFE3, ERCC6L2, C3, USP14, MSRB2, FGD3, MUC16, KIF21A, UBE2C, BMP1, NDN, MMP19, PHLDB1, ESRP2, AKAP9, ACE, ZNF831, CHIA, PSMD4, PARP10, ACOT1, ATMIN, SIN3B, HRAS, CTNNAL1, RUNX2, ASIC1, ZNF391, HASPIN, DAZAP2, TUBGCP6, BRINP3, THSD1, SAMD9, TSPAN18, SPTAN1, CFAP221, SLC22A31, GBE1, VSIG2, EMC2, SLC2A11, TRMT44, TXNRD2, CRB1, SYNPO, AFG2B, OR4D10, PABPN1, FOXJ3, ACSF3, TAF1L, TRIM41, AHRR, SLA, GSAP, ZNF34, AP3D1, EPB41L4A, NFATC3, FLNB, ITIH1, TEKT4, ENC1, BHLHE40, LNX2, RBMXL3, ADGRA3, GDF11, KLF2, CKAP5, HTR1D, CROCC, FAT4, ZCCHC3, BCAN, MINK1, TMEM151A, ADGRB1, CYP11B1, ZNF512B, MAP2, FRY, PIK3R3, BRI3BP, ZIC1, LRFN2, BCLAF1, LRRK1, CDK5RAP3, TSSC4, INPPL1, DENND2B, SF3B2, CD4, RBM26, KRT10, DCLRE1B, KPRP, PILRA, CNOT4, PCNX4, SERPINB8, NOX4, TAF15, SLITRK5, VEGFC, GOLGA6L2, STK31, UBE2L6, MKI67, NBEA, TM9SF4, C8orf48, PBX1, PTPRN2, AVL9, CHD7, SLC52A1, MELTF, DACT2, HARBI1, MMP21, CORIN, CACNA1B, ING1, HAAO, CASP6, BAZ1B, MACF1, PSTPIP1, KIF21B, NEUROG1, HS6ST1, GRIK1, OR6S1, NCDN, USP24, ZSWIM8, NUP160, RSBN1L, DHX37, NEURL1B, OVGP1, PCDH7, TG, UBXN11, SUGP2, FLG2, CBX2, FBH1, PKD1L2, ISCU, TDRD3, FDXR, BCORL1, CCR9, KCNU1, SLC9A5, CNTNAP1, PLEKHG1, BCAR1, CXCR1, SLC38A4, MAN2B1, ZNF474, WDR6, RBBP7, CXXC4, LPA, SPAG8, UBA7, MYO10, GFRA3, DCPH1, EFEMP2, ADAM12, ZNF197, CFAP47, RTN1, KATNIP, DNMT3A, NRXN2, SIPA1L2, ITGA8, ZNF84, CD14, SARDH, ARHGAP5, NKX3-2, OTOGL, IGFN1, TDRD9, SS18L1, CNP, PDZD2, TCN1, NLRC3, CFAP126, RASGRF2, SLC12A7, IP6K3, MED14, ZNF346, POLL, MCL1, TMEM109, KIF26A, SAMD10, ABCA7, ABCB1, DOCK1, GALNT7, TEP1, PLK1, FAR1, TRPM1, CENPA, RABGAP1L, ZBTB49, ERG, NSD2, PICALM, FAM234A, ATXN3, TXNIP, MOV10, ALPP, MFSD1, C11orf68, DDX42, CPN1, FNDC4, CIC, APOL1, USH1C, TP53, RBM42, PABPN1L, VWF, FCRL6, H2AP, TSHR, COL6A5, ONECUT2, CLSTN2, ARSI, BRD4, COL9A3, EPC2, CCAR2, TMEM225, OTOP1, ABCC8, ITGA5, IQGAP1, MUC5B, TYR, GALNT6, AKAP7, RASSF5, CDC27, ADGRF3, RP1L1, ELSPBP1, EOMES, TRIP10, MAGI2, PRRC2A, CNOT9, METTL25B, MTMR3, ZNF510, MYLK3, LTBP2, CDKN2A, ADARB2, ADAMTS18, CYP4X1, PRUNE2, CRISPLD1, SYT15, ELAPOR1, STK35, ACVR2A, FBXO43, ANKLE1, TBC1D21, LPO, PKD2L1, ZNF134, ZFP36L1, TOP2A, ANXA1, TTYH2, C2CD4C, GABRA4, RNFT2, CNTN4, PRDM16, FAT3, HSPBAP1, TMA16, SYT17, GHSR, SSTR1, ZNF717, IPO5, ZGRF1, PNPO, EML6, FOXE1, CNTN5, TLE3, ADAM23, WASF3, RBFOX1, GRIN3B, MYBPC2, MDM4, COIL, ODC1, MICAL3, MED23, LYST, TRAF3IP2, DOK3, CAMK2G, TMEM235, DHX15, GRK6, MAN2C1, IQGAP2
